Paper: PMC9648388
Source: Rummagene, which extracts columns of genes from supplementary tables. Genes are given as human symbols even where the study used another organism, and not in the table's order.

Column: CAC2-42-1217-s001.xlsx-Supplementary_Table_S6-Unnamed_3
Caption: or uveitis. Next‐generation sequencing (NGS) with a panel containing 446 tumor‐related genes (Supplementary Table **S1**)  Supporting Information  Click here for additional data file
Genes (147): CDKN2B, NFKBIE, NKX2-1, SF3B1, FBXW7, SDHA, CD79B, ASXL1, PLCG2, FLT4, CD79A, PIK3CD, KLF2, MEF2B, POT1, PTPN6, ARID2, MED12, NSD2, DOT1L, FLT3, TEK, STAT3, EGR1, DNM2, TET2, NRAS, CCND2, DDX3X, IRF8, MYH11, TNFAIP3, ATRX, CXCR4, SMAD4, DDR2, CKS1B, TRAF2, CDC73, MET, CYP2D6, RAD21, TCF3, ETS1, NOTCH2, SMAD2, ZRSR2, DUSP2, ARID1B, GATA3, GADD45B, BTG1, AXIN1, TRAF5, UGT1A1, MYC, LYN, CDK6, PDGFRB, BTG2, VEGFA, ATM, BRCA1, KMT2D, HDAC4, PTEN, ERBB4, RASGEF1A, PRKCB, ACTB, EBF1, KMT2A, NOTCH1, AKT1, SRSF2, FAT4, FGFR3, RAC3, NBN, TP53, IRF4, DTX1, RHOA, PIM1, CD58, TP73, ARID1A, FIP1L1, PMS2, BCL7A, CHEK2, RELN, MAP2K1, POLE, CDKN2A, MCL1, MAP3K1, CD83, FAT1, BMPR1A, CREBBP, H1-4, MALT1, EP300, BCL2, RET, BRAF, FOXO1, CBL, RICTOR, PTPRO, RUNX1, ETV6, CIITA, RUNX1T1, MYCN, RB1, KDM2B, MDM4, KLHL6, NF1, FANCF, PTPRK, FAS, CARD11, LMO2, TBL1XR1, AXL, SETBP1, ERBB3, SMO, EZH2, PRDM1, ERBB2, IKZF3, CDK8, FLT1, CDKN1B, SOCS1, MYD88, JAK2, NUP98, EPHA3, BCOR, CTCF, ECT2L, CCND3
